Gene lists read by software from the paper's tables and supplementary files (Rummagene). Names were converted to human gene symbols, whatever the organism studied; row order is not kept.

Genes (6): AKT1, BAX, BCL2, MCL1, PTEN, TCEAL1
Column: 1415-4757-GMB-47-s1-e20230311.nxml-Table_1_--Molecular_Marker

Paper: PMC11132560
